Paper: PMC11507287
Source: Rummagene, which extracts columns of genes from supplementary tables. Genes are given as human symbols even where the study used another organism, and not in the table's order.

Column: gels-10-00620.nxml-Table_3-Unnamed_0
Genes (6): F7, ATP5PF, F2, F3, F5, F8
